Paper: PMC11395579
Gene lists read by software from the paper's tables and supplementary files (Rummagene). Names were converted to human gene symbols, whatever the organism studied; row order is not kept.

Column: ijms-25-09373.nxml-Table_1-Primers
Genes (6): LPL, RNF152, SCD, WIF1, SETBP1, BRDT
